Paper: PMC2774688
Source: Rummagene, which extracts columns of genes from supplementary tables. Genes are given as human symbols even where the study used another organism, and not in the table's order.

Column: TOCHGENJ-1-54.nxml--Gene_Name
Caption: **2**  An Emerging Cellular Ser/Thr-Kinase Assay Panel. Confirmed hits obtained from cSTKpep cDNA screens. fold activation was calculated as TR-FRET signal with kinase and cSTKpep cotransfection divided by cSTKpep aloneTKLSTEAGCCMGCCAMK
Genes (13): BRSK2, CAMK2B, CHEK2, MAP2K3, MAP2K6, MAP3K11, MAP3K3, NEK6, NEK7, PAK4, PKD1, PKD2, PRKX
